Paper: PMC12863951
Gene lists read by software from the paper's tables and supplementary files (Rummagene). Names were converted to human gene symbols, whatever the organism studied; row order is not kept.

Column: skaf435.nxml-Table_3-Maternal_diet
Genes (7): CAT, GPX1, IL10, IL6, NFKBIA, SOD1, TLR4
